Paper: PMC8616429
Source: Rummagene, which extracts columns of genes from supplementary tables. Genes are given as human symbols even where the study used another organism, and not in the table's order.

Column: cells-10-02988.nxml--GPCRs
Caption: S1PRs, angiotensin II receptors, estrogen-related GPCRs, and some other important GPCRs in esophageal cancer (**Table 3**)  Roles of G protein-coupled receptors in esophageal cancerSphingosine 1-phosphate receptorsS1PR1S1PR2S1PR3S1PR5Angiotensin II receptorsAT1REstrogen-related GPCRsGPEROther GPCRsPAR1PAR2PAR4GPR120CCK2R
Genes (8): AGTR1, CCKBR, FFAR4, GPER1, S1PR1, S1PR2, S1PR3, S1PR5
